Gene lists read by software from the paper's tables and supplementary files (Rummagene). Names were converted to human gene symbols, whatever the organism studied; row order is not kept.

Genes (5): NFE2L2 NFKB1 PPARA PPARG SERPINE1
Column: ijms-26-10685.nxml-Table_1-Target

Paper: PMC12608161
